Paper: PMC3853933
Gene lists read by software from the paper's tables and supplementary files (Rummagene). Names were converted to human gene symbols, whatever the organism studied; row order is not kept.

Column: 1471-2156-14-87.nxml--Ensembl_gene; 1471-2156-14-87.nxml--Hugo_gene
Caption: a wider context, we compared our results with those published by Hancock et al. (**2**)  Overlap between our hits, defined as genic windows that yielded a significance of P < =10-5 with MAGICS and were also significant in the analysis of Hancock et al. (2011)[21]at P < = 10-3ENSG00000200085ENSG00000200550ICOSSLC12A8TMEM212SNX3GLI3OPALINADRA2ADHCR7POLD3ENSG00000223202KLC1C20orf20
Genes (11): ADRA2A DHCR7 GLI3 ICOS KLC1 MRGBP OPALIN POLD3 SLC12A8 SNX3 TMEM212

Column: 1471-2156-14-87-S1.docx-2-ENSEMBL_GENE_ID
Caption: conservative approach whereby scrambling was restricted to within each of six continents (CS = **1**)  Additional file 1: Figure S1The number of genic windows showing P <= 10-4 (blue) or <= 10-5 (red) in more than 1,2 3 or 4 climate combinations 2. Figure S2: Regression line between the –log10P obtained using the full dataset run on 2*106 randomizations (Ptrue) and the same run masking half of the dataset each time (Phalves) 2. Figure S3: Inference of directional and balancing selection associated with climate 3. Table S1. Climate variables assigned to the 45 populations used in this study 4. Table S2: Correlation of MAGIC hits by climate variables 5. Table S3: All the genic windows yielding a hit ( -log10P >=5) in the present study 7  Click here for file
Genes (194): ABHD1 ABT1 ACAA1 ACKR3 ADIG ADRA2A ADRA2C ALDH8A1 ANKRD34B AP5M1 ARHGAP31 ARL4D ATP6V1D BAG2 BAIAP2 BLVRB BPI C10orf105 C16orf78 CABLES2 CACHD1 CCDC24 CD44 CD52 CD82 CEP85 CEP97 CFAP69 CGAS CHD2 CHRDL2 CLEC1A COL6A5 CPSF3 CR1 CYB5B CYP2A7 CYP39A1 CYS1 DBX1 DHCR7 DNAH3 DNTT DOCK6 DOT1L DRC8 DTD2 EBAG9 EEF1AKMT2 EPHA8 EPS15 EVI2A F2R F5 FABP7 FEM1C FGR FNDC3A FOXM1 FRMD5 GAK GALNT8 GATD3 GGCX GLI3 GNG5 GNPDA2 GPR45 GPR55 GRM1 HAVCR1 HTR3C ICOS ID2 IL17RE INSR ITFG1 JAGN1 KAT7 KIAA0232 KLC1 KMT2D KRI1 KRT14 KRT16 KXD1 LAMB2 LARP6 LAT LGALS7B LRIG3 MACO1 MDK MFF MLNR MMS22L MPDZ MRGBP MRPS18A MYCBP2 NADK2 NADSYN1 NDRG2 NEU3 NEURL3 NEUROD4 NFE2L1 NFIA NFKBIZ NGDN NOXRED1 OCEL1 OPALIN OPRK1 OR2L13 OR2L2 OR2L3 OR2L5 OR4A16 OR51A2 OR51A4 OR5D14 OTX1 PAX2 PCBD1 PCNP PDE2A PLBD1 PLEK2 POLD3 POLR3H POU4F3 PPIP5K1 PPP1R14A PPP1R9B PRDM16 PRKAR2A PROKR1 PTGIR PVALB RAB23 RABEP2 RDX RHEBL1 RHPN2 RPF1 SATB2 SELENOM SH2D6 SH3BGRL3 SIPA1L2 SIRPA SLC12A8 SLC17A1 SLC25A20 SLC25A26 SLC35G1 SLC38A4 SLC49A4 SLX4IP SNX3 SOCS5 SRRM1 TAC4 TARS1 TGM4 TMEM212 TMIGD2 TOMM20 TRAPPC10 TREM2 TRIB1 TSPAN3 TXNRD3 UBE2E3 UBXN11 UNC5C USE1 USP4 VPREB1 VWC2 WDR76 WDR86 XCL1 XIRP2 XKR9 YAP1 YBX3 YES1 YIPF7 YTHDF2 ZBTB11 ZNF346 ZNF616

Column: 1471-2156-14-87-S1.docx-2-HUGO_GENE_ID
Genes (193): ABHD1 ABT1 ACAA1 ACKR3 ADIG ADRA2A ADRA2C ALDH8A1 ANKRD34B AP5M1 ARHGAP31 ARL4D ATP6V1D BAG2 BAIAP2 BLVRB BPI C10orf105 C16orf78 CABLES2 CACHD1 CCDC24 CD44 CD52 CD82 CEP85 CEP97 CFAP69 CGAS CHD2 CHRDL2 CLEC1A COL6A5 CPSF3 CR1 CYB5B CYP2A7 CYP39A1 CYS1 DBX1 DHCR7 DNAH3 DNTT DOCK6 DOT1L DRC8 DTD2 EBAG9 EEF1AKMT2 EPHA8 EPS15 EVI2A F2R F5 FABP7 FEM1C FGR FNDC3A FOXM1 FRMD5 GAK GALNT8 GATD3 GGCX GLI3 GNG5 GNPDA2 GPR45 GPR55 GRM1 HAVCR1 HTR3C ICOS ID2 IL17RE INSR ITFG1 JAGN1 KAT7 KIAA0232 KLC1 KRI1 KRT14 KRT16 KXD1 LAMB2 LARP6 LAT LGALS7B LRIG3 MACO1 MDK MFF MLNR MMS22L MPDZ MRGBP MRPS18A MYCBP2 NADK2 NADSYN1 NDRG2 NEU3 NEURL3 NEUROD4 NFE2L1 NFIA NFKBIZ NGDN NOXRED1 OCEL1 OPALIN OPRK1 OR2L13 OR2L2 OR2L3 OR2L5 OR4A16 OR51A2 OR51A4 OR5D13 OR5D14 OTX1 PAX2 PCBD1 PCNP PDE2A PLBD1 PLEK2 POLD3 POLR3H POU4F3 PPIP5K1 PPP1R14A PPP1R9B PRDM16 PRKAR2A PROKR1 PTGIR PVALB RAB23 RABEP2 RDX RHEBL1 RHPN2 RPF1 SATB2 SH2D6 SH3BGRL3 SIPA1L2 SIRPA SLC12A8 SLC17A1 SLC25A20 SLC25A26 SLC35G1 SLC38A4 SLC49A4 SLX4IP SNX3 SOCS5 SRRM1 TAC4 TARS1 TGM4 TMEM212 TMIGD2 TOMM20 TRAPPC10 TREM2 TRIB1 TSPAN3 TXNRD3 UBE2E3 UBXN11 UNC5C USE1 USP4 VPREB1 VWC2 WDR76 WDR86 XCL1 XIRP2 XKR9 YAP1 YBX3 YES1 YIPF7 YTHDF2 ZBTB11 ZNF346 ZNF616
